Paper: PMC10119310 (part 5 of 5)
Gene lists read by software from the paper's tables and supplementary files (Rummagene). Names were converted to human gene symbols, whatever the organism studied; row order is not kept.

Column: 41598_2023_33059_MOESM4_ESM.xlsx-KEGG-geneset-Unnamed_171
Caption: contained the information of 186 KEGG pathways and the corresponding gene sets (Supplementary Table **S1**)  Supplementary Table S1
Genes (10): NDUFS5 RAC2 OR8A1 CXCR1 GRK6 MAPK12 ACTN3 GLRB CACNA1G FGF18

Column: 41598_2023_33059_MOESM4_ESM.xlsx-KEGG-geneset-Unnamed_172
Caption: contained the information of 186 KEGG pathways and the corresponding gene sets (Supplementary Table **S1**)  Supplementary Table S1
Genes (11): SOS2 CXCL2 IL9 CACNA1I RAC3 OR51L1 RELA NDUFB9 P2RX3 RABEP1 STK4

Column: 41598_2023_33059_MOESM4_ESM.xlsx-KEGG-geneset-Unnamed_173
Caption: contained the information of 186 KEGG pathways and the corresponding gene sets (Supplementary Table **S1**)  Supplementary Table S1
Genes (10): KDR STK36 CXCL3 CCL28 OR5AS1 PAK3 GNA12 CYSLTR2 PPARG VPS45

Column: 41598_2023_33059_MOESM4_ESM.xlsx-KEGG-geneset-Unnamed_174
Caption: contained the information of 186 KEGG pathways and the corresponding gene sets (Supplementary Table **S1**)  Supplementary Table S1
Genes (11): CCKAR MYLK2 OR1B1 PF4V1 LHCGR RAF1 HSPA8 FZD10 RAB11FIP3 NDUFS2 IL7R

Column: 41598_2023_33059_MOESM4_ESM.xlsx-KEGG-geneset-Unnamed_175
Caption: contained the information of 186 KEGG pathways and the corresponding gene sets (Supplementary Table **S1**)  Supplementary Table S1
Genes (11): TBXA2R HSPB1 OR1J1 BRS3 CXCL8 PPP1CA TP53 PAK2 GRK6 FZD5 CLTA

Column: 41598_2023_33059_MOESM4_ESM.xlsx-KEGG-geneset-Unnamed_176
Caption: contained the information of 186 KEGG pathways and the corresponding gene sets (Supplementary Table **S1**)  Supplementary Table S1
Genes (11): MYLK3 CLTB NDUFB4 MYL9 MAPK3 PTPRR F2RL1 OR10G7 PTEN IL12RB1 PIK3CA

Column: 41598_2023_33059_MOESM4_ESM.xlsx-KEGG-geneset-Unnamed_177
Caption: contained the information of 186 KEGG pathways and the corresponding gene sets (Supplementary Table **S1**)  Supplementary Table S1
Genes (11): PIK3R3 PIK3CB LAMTOR3 HRH1 CLTC OR10G4 RHOA ARHGAP35 TAAR1 IL12B NDUFS3

Column: 41598_2023_33059_MOESM4_ESM.xlsx-KEGG-geneset-Unnamed_178
Caption: contained the information of 186 KEGG pathways and the corresponding gene sets (Supplementary Table **S1**)  Supplementary Table S1
Genes (9): IL13 RAC1 TCF7L1 OR5M1 GADD45A CXCL9 NDUFB5 CCKBR CHMP4C

Column: 41598_2023_33059_MOESM4_ESM.xlsx-KEGG-geneset-Unnamed_179
Caption: contained the information of 186 KEGG pathways and the corresponding gene sets (Supplementary Table **S1**)  Supplementary Table S1
Genes (11): MCHR2 PIK3CD CYC1 NGF CALML6 OR5M10 INS SOS1 IL12RB2 GRK4 RALGDS

Column: 41598_2023_33059_MOESM4_ESM.xlsx-KEGG-geneset-Unnamed_180
Caption: contained the information of 186 KEGG pathways and the corresponding gene sets (Supplementary Table **S1**)  Supplementary Table S1
Genes (10): DDIT3 NCF1 F2RL2 PARD3 MAPK1 MYL11 PTCH1 OR6M1 CLTA IL11RA

Column: 41598_2023_33059_MOESM4_ESM.xlsx-KEGG-geneset-Unnamed_181
Caption: contained the information of 186 KEGG pathways and the corresponding gene sets (Supplementary Table **S1**)  Supplementary Table S1
Genes (10): MAP3K14 ELMO1 MAPK8 GRK5 OR6X1 MITF NTSR1 CLTB IL12A RAC2

Column: 41598_2023_33059_MOESM4_ESM.xlsx-KEGG-geneset-Unnamed_182
Caption: contained the information of 186 KEGG pathways and the corresponding gene sets (Supplementary Table **S1**)  Supplementary Table S1
Genes (10): KDR WASL ASAP1 SHC2 CTNNA3 CLTC TAOK1 OR8G5 NMBR EGFR

Column: 41598_2023_33059_MOESM4_ESM.xlsx-KEGG-geneset-Unnamed_183
Caption: contained the information of 186 KEGG pathways and the corresponding gene sets (Supplementary Table **S1**)  Supplementary Table S1
Genes (10): FOS PDGFA CHRM5 TAAR9 NTRK1 OR12D3 TNFRSF1B GSK3B HDAC1 PPBP

Column: 41598_2023_33059_MOESM4_ESM.xlsx-KEGG-geneset-Unnamed_184
Caption: contained the information of 186 KEGG pathways and the corresponding gene sets (Supplementary Table **S1**)  Supplementary Table S1
Genes (10): RAC3 LPAR6 FGF22 OR5M9 TNR LAMA1 HDAC2 EPN1 GRK4 IFNA17

Column: 41598_2023_33059_MOESM4_ESM.xlsx-KEGG-geneset-Unnamed_185
Caption: contained the information of 186 KEGG pathways and the corresponding gene sets (Supplementary Table **S1**)  Supplementary Table S1
Genes (9): TBPL1 OR5B17 P2RY4 PIAS3 TNFRSF1A EGF MYLK2 PARD3 PDGFB

Column: 41598_2023_33059_MOESM4_ESM.xlsx-KEGG-geneset-Unnamed_186
Caption: contained the information of 186 KEGG pathways and the corresponding gene sets (Supplementary Table **S1**)  Supplementary Table S1
Genes (9): HTT NKX3-1 LAMA3 NLK SSH3 OR1L8 GRK5 IFNA21 P2RY6

Column: 41598_2023_33059_MOESM4_ESM.xlsx-KEGG-geneset-Unnamed_187
Caption: contained the information of 186 KEGG pathways and the corresponding gene sets (Supplementary Table **S1**)  Supplementary Table S1
Genes (8): PIK3CG PPP1CA TNXB TNFRSF18 S1PR1 OR10Q1 PDGFRA ITGA3

Column: 41598_2023_33059_MOESM4_ESM.xlsx-KEGG-geneset-Unnamed_188
Caption: contained the information of 186 KEGG pathways and the corresponding gene sets (Supplementary Table **S1**)  Supplementary Table S1
Genes (8): P2RY11 APC2 PIK3R1 OR1N2 MAPK3 IFNA6 PRKACA LAMA2

Column: 41598_2023_33059_MOESM4_ESM.xlsx-KEGG-geneset-Unnamed_189
Caption: contained the information of 186 KEGG pathways and the corresponding gene sets (Supplementary Table **S1**)  Supplementary Table S1
Genes (8): ITGA6 VAV3 ARHGAP35 LPAR1 PRKACB OR1N1 CCR3 ITGA2B

Column: 41598_2023_33059_MOESM4_ESM.xlsx-KEGG-geneset-Unnamed_190
Caption: contained the information of 186 KEGG pathways and the corresponding gene sets (Supplementary Table **S1**)  Supplementary Table S1
Genes (8): ITGA2 CREBBP LYN OR8J1 S1PR3 PAK1 INSRR TNFRSF12A

Column: 41598_2023_33059_MOESM4_ESM.xlsx-KEGG-geneset-Unnamed_191
Caption: contained the information of 186 KEGG pathways and the corresponding gene sets (Supplementary Table **S1**)  Supplementary Table S1
Genes (8): OR51V1 IFNA7 PRKACG RXFP2 SRC PIK3R2 COL4A6 ARPC2

Column: 41598_2023_33059_MOESM4_ESM.xlsx-KEGG-geneset-Unnamed_192
Caption: contained the information of 186 KEGG pathways and the corresponding gene sets (Supplementary Table **S1**)  Supplementary Table S1
Genes (7): CRK PDGFRB EDNRA OR1S2 CCR4 FGF19 ITGA1

Column: 41598_2023_33059_MOESM4_ESM.xlsx-KEGG-geneset-Unnamed_193
Caption: contained the information of 186 KEGG pathways and the corresponding gene sets (Supplementary Table **S1**)  Supplementary Table S1
Genes (7): PIK3CA CDC25B RAC1 OR1S1 IFNA8 HTR1D MMP2

Column: 41598_2023_33059_MOESM4_ESM.xlsx-KEGG-geneset-Unnamed_194
Caption: contained the information of 186 KEGG pathways and the corresponding gene sets (Supplementary Table **S1**)  Supplementary Table S1
Genes (7): SOS1 P2RY1 CCR5 BRCA2 OR9Q1 PIK3CB CRKL

Column: 41598_2023_33059_MOESM4_ESM.xlsx-KEGG-geneset-Unnamed_195
Caption: contained the information of 186 KEGG pathways and the corresponding gene sets (Supplementary Table **S1**)  Supplementary Table S1
Genes (7): HTR1B COL4A1 OR8U3 PIK3CD IFNA10 MAP3K13 MAPK1

Column: 41598_2023_33059_MOESM4_ESM.xlsx-KEGG-geneset-Unnamed_196
Caption: contained the information of 186 KEGG pathways and the corresponding gene sets (Supplementary Table **S1**)  Supplementary Table S1
Genes (7): GSN CCR6 SHC2 PLA2G2D P2RX7 OR9Q2 MMP1

Column: 41598_2023_33059_MOESM4_ESM.xlsx-KEGG-geneset-Unnamed_197
Caption: contained the information of 186 KEGG pathways and the corresponding gene sets (Supplementary Table **S1**)  Supplementary Table S1
Genes (7): COL6A6 EGFR OR8B12 IFNA13 HTR1E CDC42 BRAF

Column: 41598_2023_33059_MOESM4_ESM.xlsx-KEGG-geneset-Unnamed_198
Caption: contained the information of 186 KEGG pathways and the corresponding gene sets (Supplementary Table **S1**)  Supplementary Table S1
Genes (7): EGF OR8K3 CCR7 COL4A2 MYLK3 RASGRP1 CTSG

Column: 41598_2023_33059_MOESM4_ESM.xlsx-KEGG-geneset-Unnamed_199
Caption: contained the information of 186 KEGG pathways and the corresponding gene sets (Supplementary Table **S1**)  Supplementary Table S1
Genes (7): P2RY2 OR8K1 CACNA2D1 SSH1 FYN IFNA14 MMP9

Column: 41598_2023_33059_MOESM4_ESM.xlsx-KEGG-geneset-Unnamed_200
Caption: contained the information of 186 KEGG pathways and the corresponding gene sets (Supplementary Table **S1**)  Supplementary Table S1
Genes (7): MLH1 CACNB1 OR6T1 CCR8 HTR1A NCKAP1L PIK3CG

Column: 41598_2023_33059_MOESM4_ESM.xlsx-KEGG-geneset-Unnamed_201
Caption: contained the information of 186 KEGG pathways and the corresponding gene sets (Supplementary Table **S1**)  Supplementary Table S1
Genes (7): RRAS SRF COL4A4 OR10S1 IFNA16 GZMA PIK3R1

Column: 41598_2023_33059_MOESM4_ESM.xlsx-KEGG-geneset-Unnamed_202
Caption: contained the information of 186 KEGG pathways and the corresponding gene sets (Supplementary Table **S1**)  Supplementary Table S1
Genes (7): IL26 CACNB2 OR1K1 SPI1 PIK3R2 EDNRB ARAF

Column: 41598_2023_33059_MOESM4_ESM.xlsx-KEGG-geneset-Unnamed_203
Caption: contained the information of 186 KEGG pathways and the corresponding gene sets (Supplementary Table **S1**)  Supplementary Table S1
Genes (6): SOS2 IKBKB CXCL16 OR4D5 CHRM1 GNG12

Column: 41598_2023_33059_MOESM4_ESM.xlsx-KEGG-geneset-Unnamed_204
Caption: contained the information of 186 KEGG pathways and the corresponding gene sets (Supplementary Table **S1**)  Supplementary Table S1
Genes (6): MDM2 CACNB3 MRAS CHRNA10 OR2A2 IL10

Column: 41598_2023_33059_MOESM4_ESM.xlsx-KEGG-geneset-Unnamed_205
Caption: contained the information of 186 KEGG pathways and the corresponding gene sets (Supplementary Table **S1**)  Supplementary Table S1
Genes (6): CACNB4 OR8H2 ARNT2 EDA2R CHRM2 ITGA6

Column: 41598_2023_33059_MOESM4_ESM.xlsx-KEGG-geneset-Unnamed_206
Caption: contained the information of 186 KEGG pathways and the corresponding gene sets (Supplementary Table **S1**)  Supplementary Table S1
Genes (6): ITGAV DIAPH2 CHRM4 OR8H3 IL10RA CHUK

Column: 41598_2023_33059_MOESM4_ESM.xlsx-KEGG-geneset-Unnamed_207
Caption: contained the information of 186 KEGG pathways and the corresponding gene sets (Supplementary Table **S1**)  Supplementary Table S1
Genes (6): CACNG1 OR10G9 ITGB1 ITGA2 IL10RB CHRM3

Column: 41598_2023_33059_MOESM4_ESM.xlsx-KEGG-geneset-Unnamed_208
Caption: contained the information of 186 KEGG pathways and the corresponding gene sets (Supplementary Table **S1**)  Supplementary Table S1
Genes (6): PRKCB EPOR OR5T1 ITGA1 LTB4R2 AKT3

Column: 41598_2023_33059_MOESM4_ESM.xlsx-KEGG-geneset-Unnamed_209
Caption: contained the information of 186 KEGG pathways and the corresponding gene sets (Supplementary Table **S1**)  Supplementary Table S1
Genes (5): RAF1 TIAM2 OR5T3 TAAR8 IL11

Column: 41598_2023_33059_MOESM4_ESM.xlsx-KEGG-geneset-Unnamed_210
Caption: contained the information of 186 KEGG pathways and the corresponding gene sets (Supplementary Table **S1**)  Supplementary Table S1
Genes (6): OR5T2 CNR2 PRKCA PIK3CA EGLN2 IL3RA

Column: 41598_2023_33059_MOESM4_ESM.xlsx-KEGG-geneset-Unnamed_211
Caption: contained the information of 186 KEGG pathways and the corresponding gene sets (Supplementary Table **S1**)  Supplementary Table S1
Genes (6): PIK3CB CNR1 DAPK3 OR56A4 IL3 TNF

Column: 41598_2023_33059_MOESM4_ESM.xlsx-KEGG-geneset-Unnamed_212
Caption: contained the information of 186 KEGG pathways and the corresponding gene sets (Supplementary Table **S1**)  Supplementary Table S1
Genes (6): PAK2 EGLN3 CYSLTR1 PIK3CD OR5B21 IL2RG

Column: 41598_2023_33059_MOESM4_ESM.xlsx-KEGG-geneset-Unnamed_213
Caption: contained the information of 186 KEGG pathways and the corresponding gene sets (Supplementary Table **S1**)  Supplementary Table S1
Genes (6): OR56A1 ARHGEF1 EGFR DAPK1 CALCR MKNK1

Column: 41598_2023_33059_MOESM4_ESM.xlsx-KEGG-geneset-Unnamed_214
Caption: contained the information of 186 KEGG pathways and the corresponding gene sets (Supplementary Table **S1**)  Supplementary Table S1
Genes (6): PLA2G3 GNRHR MYLK3 IL2RB OR8H1 PIAS1

Column: 41598_2023_33059_MOESM4_ESM.xlsx-KEGG-geneset-Unnamed_215
Caption: contained the information of 186 KEGG pathways and the corresponding gene sets (Supplementary Table **S1**)  Supplementary Table S1
Genes (6): PIK3CG GABBR2 OR51F1 CCR1 PRKCG FGF20

Column: 41598_2023_33059_MOESM4_ESM.xlsx-KEGG-geneset-Unnamed_216
Caption: contained the information of 186 KEGG pathways and the corresponding gene sets (Supplementary Table **S1**)  Supplementary Table S1
Genes (5): OR10G8 PTPN7 XCL2 TAAR5 PIK3R1

Column: 41598_2023_33059_MOESM4_ESM.xlsx-KEGG-geneset-Unnamed_217
Caption: contained the information of 186 KEGG pathways and the corresponding gene sets (Supplementary Table **S1**)  Supplementary Table S1
Genes (6): RELA RAPGEF2 CALML6 PIK3R2 LPAR2 IFNGR2

Column: 41598_2023_33059_MOESM4_ESM.xlsx-KEGG-geneset-Unnamed_218
Caption: contained the information of 186 KEGG pathways and the corresponding gene sets (Supplementary Table **S1**)  Supplementary Table S1
Genes (5): EGF VIPR2 APPL1 OR52N1 HSPA1L

Column: 41598_2023_33059_MOESM4_ESM.xlsx-KEGG-geneset-Unnamed_219
Caption: contained the information of 186 KEGG pathways and the corresponding gene sets (Supplementary Table **S1**)  Supplementary Table S1
Genes (5): OR5M8 CCL1 CACNA1A FH VIPR1

Column: 41598_2023_33059_MOESM4_ESM.xlsx-KEGG-geneset-Unnamed_220
Caption: contained the information of 186 KEGG pathways and the corresponding gene sets (Supplementary Table **S1**)  Supplementary Table S1
Genes (5): HSPA1B TNFRSF10A GPR156 VEGFA OR5M3

Column: 41598_2023_33059_MOESM4_ESM.xlsx-KEGG-geneset-Unnamed_221
Caption: contained the information of 186 KEGG pathways and the corresponding gene sets (Supplementary Table **S1**)  Supplementary Table S1
Genes (5): TAAR2 HSP90AA1 IFNG RAC2 OR5M11

Column: 41598_2023_33059_MOESM4_ESM.xlsx-KEGG-geneset-Unnamed_222
Caption: contained the information of 186 KEGG pathways and the corresponding gene sets (Supplementary Table **S1**)  Supplementary Table S1
Genes (5): GRM4 OR5K2 HSPA2 IFNGR1 VEGFC

Column: 41598_2023_33059_MOESM4_ESM.xlsx-KEGG-geneset-Unnamed_223
Caption: contained the information of 186 KEGG pathways and the corresponding gene sets (Supplementary Table **S1**)  Supplementary Table S1
Genes (5): TNFRSF10D OR51B4 VEGFB GRM5 CACNA1D

Column: 41598_2023_33059_MOESM4_ESM.xlsx-KEGG-geneset-Unnamed_224
Caption: contained the information of 186 KEGG pathways and the corresponding gene sets (Supplementary Table **S1**)  Supplementary Table S1
Genes (5): IFNB1 OR13D1 CACNA1E WNT5B GRM2

Column: 41598_2023_33059_MOESM4_ESM.xlsx-KEGG-geneset-Unnamed_225
Caption: contained the information of 186 KEGG pathways and the corresponding gene sets (Supplementary Table **S1**)  Supplementary Table S1
Genes (5): TNFRSF11A OR52A5 CCND1 KISS1R RAC3

Column: 41598_2023_33059_MOESM4_ESM.xlsx-KEGG-geneset-Unnamed_226
Caption: contained the information of 186 KEGG pathways and the corresponding gene sets (Supplementary Table **S1**)  Supplementary Table S1
Genes (5): CACNA1B GRM3 OR51M1 TNFRSF10B TRAF4

Column: 41598_2023_33059_MOESM4_ESM.xlsx-KEGG-geneset-Unnamed_227
Caption: contained the information of 186 KEGG pathways and the corresponding gene sets (Supplementary Table **S1**)  Supplementary Table S1
Genes (5): IFNAR1 OR4D9 HSPA1A GRM8 BCL2

Column: 41598_2023_33059_MOESM4_ESM.xlsx-KEGG-geneset-Unnamed_228
Caption: contained the information of 186 KEGG pathways and the corresponding gene sets (Supplementary Table **S1**)  Supplementary Table S1
Genes (5): OR51B6 PLA2G12B PDGFA TNFRSF10C CHRNG

Column: 41598_2023_33059_MOESM4_ESM.xlsx-KEGG-geneset-Unnamed_229
Caption: contained the information of 186 KEGG pathways and the corresponding gene sets (Supplementary Table **S1**)  Supplementary Table S1
Genes (5): OR4D10 IFNAR2 CHRNE CACNA1C FGF22

Column: 41598_2023_33059_MOESM4_ESM.xlsx-KEGG-geneset-Unnamed_230
Caption: contained the information of 186 KEGG pathways and the corresponding gene sets (Supplementary Table **S1**)  Supplementary Table S1
Genes (5): DUSP8 GRM6 PDGFB IL1RAP OR5AN1

Column: 41598_2023_33059_MOESM4_ESM.xlsx-KEGG-geneset-Unnamed_231
Caption: contained the information of 186 KEGG pathways and the corresponding gene sets (Supplementary Table **S1**)  Supplementary Table S1
Genes (5): IL1B CHRND BCL2L1 OR4F17 CACNA1F

Column: 41598_2023_33059_MOESM4_ESM.xlsx-KEGG-geneset-Unnamed_232
Caption: contained the information of 186 KEGG pathways and the corresponding gene sets (Supplementary Table **S1**)  Supplementary Table S1
Genes (5): AMHR2 HRH3 PDGFRA CACNA1S OR51G2

Column: 41598_2023_33059_MOESM4_ESM.xlsx-KEGG-geneset-Unnamed_233
Caption: contained the information of 186 KEGG pathways and the corresponding gene sets (Supplementary Table **S1**)  Supplementary Table S1
Genes (5): MSH2 GRM7 OR5AR1 IL1R1 MAP4K1

Column: 41598_2023_33059_MOESM4_ESM.xlsx-KEGG-geneset-Unnamed_234
Caption: contained the information of 186 KEGG pathways and the corresponding gene sets (Supplementary Table **S1**)  Supplementary Table S1
Genes (5): VHL GRM1 TNFRSF1A AMH OR2AE1

Column: 41598_2023_33059_MOESM4_ESM.xlsx-KEGG-geneset-Unnamed_235
Caption: contained the information of 186 KEGG pathways and the corresponding gene sets (Supplementary Table **S1**)  Supplementary Table S1
Genes (5): DUSP9 IL2RA VEGFD OR51E2 CHRNA9

Column: 41598_2023_33059_MOESM4_ESM.xlsx-KEGG-geneset-Unnamed_236
Caption: contained the information of 186 KEGG pathways and the corresponding gene sets (Supplementary Table **S1**)  Supplementary Table S1
Genes (5): PPM1A RALBP1 IL20RB OR4F16 F2RL3

Column: 41598_2023_33059_MOESM4_ESM.xlsx-KEGG-geneset-Unnamed_237
Caption: contained the information of 186 KEGG pathways and the corresponding gene sets (Supplementary Table **S1**)  Supplementary Table S1
Genes (5): OR51Q1 PPM1B IL21 HSP90AB1 CHRNA6

Column: 41598_2023_33059_MOESM4_ESM.xlsx-KEGG-geneset-Unnamed_238
Caption: contained the information of 186 KEGG pathways and the corresponding gene sets (Supplementary Table **S1**)  Supplementary Table S1
Genes (5): CHRNA5 MSH3 TNFSF18 OR51G1 MAPK3

Column: 41598_2023_33059_MOESM4_ESM.xlsx-KEGG-geneset-Unnamed_239
Caption: contained the information of 186 KEGG pathways and the corresponding gene sets (Supplementary Table **S1**)  Supplementary Table S1
Genes (5): IL2 GRIK5 CRK OR2Z1 RPS6KA4

Column: 41598_2023_33059_MOESM4_ESM.xlsx-KEGG-geneset-Unnamed_240
Caption: contained the information of 186 KEGG pathways and the corresponding gene sets (Supplementary Table **S1**)  Supplementary Table S1
Genes (5): OR51I1 IL20RA CACNA2D4 CYCS CHRNA4

Column: 41598_2023_33059_MOESM4_ESM.xlsx-KEGG-geneset-Unnamed_241
Caption: contained the information of 186 KEGG pathways and the corresponding gene sets (Supplementary Table **S1**)  Supplementary Table S1
Genes (5): HSPA6 OR51I2 BMPR2 GRIN1 CRKL

Column: 41598_2023_33059_MOESM4_ESM.xlsx-KEGG-geneset-Unnamed_242
Caption: contained the information of 186 KEGG pathways and the corresponding gene sets (Supplementary Table **S1**)  Supplementary Table S1
Genes (5): CCNE1 OR52D1 GRIN2A BMPR1A MAPK7

Column: 41598_2023_33059_MOESM4_ESM.xlsx-KEGG-geneset-Unnamed_243
Caption: contained the information of 186 KEGG pathways and the corresponding gene sets (Supplementary Table **S1**)  Supplementary Table S1
Genes (5): DCC FGF19 CHRNA7 IL6R OR52H1

Column: 41598_2023_33059_MOESM4_ESM.xlsx-KEGG-geneset-Unnamed_244
Caption: contained the information of 186 KEGG pathways and the corresponding gene sets (Supplementary Table **S1**)  Supplementary Table S1
Genes (5): GRIN2B RAC1 CDC42 OR5V1 BMPR1B

Column: 41598_2023_33059_MOESM4_ESM.xlsx-KEGG-geneset-Unnamed_245
Caption: contained the information of 186 KEGG pathways and the corresponding gene sets (Supplementary Table **S1**)  Supplementary Table S1
Genes (5): CHRNA1 CDH1 OR2B2 CRLF2 SOS1

Column: 41598_2023_33059_MOESM4_ESM.xlsx-KEGG-geneset-Unnamed_246
Caption: contained the information of 186 KEGG pathways and the corresponding gene sets (Supplementary Table **S1**)  Supplementary Table S1
Genes (5): CLCA1 IL6ST MAPK1 SOS2 GRIN2C

Column: 41598_2023_33059_MOESM4_ESM.xlsx-KEGG-geneset-Unnamed_247
Caption: contained the information of 186 KEGG pathways and the corresponding gene sets (Supplementary Table **S1**)  Supplementary Table S1
Genes (5): CHRM5 DUSP14 E2F1 IFNK OR1I1

Column: 41598_2023_33059_MOESM4_ESM.xlsx-KEGG-geneset-Unnamed_248
Caption: contained the information of 186 KEGG pathways and the corresponding gene sets (Supplementary Table **S1**)  Supplementary Table S1
Genes (5): CHUK IL7 OR52E4 GRIN2D MAP4K2

Column: 41598_2023_33059_MOESM4_ESM.xlsx-KEGG-geneset-Unnamed_249
Caption: contained the information of 186 KEGG pathways and the corresponding gene sets (Supplementary Table **S1**)  Supplementary Table S1
Genes (5): PF4 ZBTB16 PRKX MAPK8 CHRNA3

Column: 41598_2023_33059_MOESM4_ESM.xlsx-KEGG-geneset-Unnamed_250
Caption: contained the information of 186 KEGG pathways and the corresponding gene sets (Supplementary Table **S1**)  Supplementary Table S1
Genes (5): OR52N2 RAF1 CHRNA2 CXCL2 EGFR

Column: 41598_2023_33059_MOESM4_ESM.xlsx-KEGG-geneset-Unnamed_251
Caption: contained the information of 186 KEGG pathways and the corresponding gene sets (Supplementary Table **S1**)  Supplementary Table S1
Genes (5): PRKCB OR52E6 MAPKAPK2 CXCL3 NR3C1

Column: 41598_2023_33059_MOESM4_ESM.xlsx-KEGG-geneset-Unnamed_252
Caption: contained the information of 186 KEGG pathways and the corresponding gene sets (Supplementary Table **S1**)  Supplementary Table S1
Genes (5): PRKCA S1PR2 BMP2 EGF OR52N5

Column: 41598_2023_33059_MOESM4_ESM.xlsx-KEGG-geneset-Unnamed_253
Caption: contained the information of 186 KEGG pathways and the corresponding gene sets (Supplementary Table **S1**)  Supplementary Table S1
Genes (5): PF4V1 RRAS OR2J3 SLC2A1 LTB4R

Column: 41598_2023_33059_MOESM4_ESM.xlsx-KEGG-geneset-Unnamed_254
Caption: contained the information of 186 KEGG pathways and the corresponding gene sets (Supplementary Table **S1**)  Supplementary Table S1
Genes (5): CEBPA BMP7 GRIK4 TAOK3 OR2B3

Column: 41598_2023_33059_MOESM4_ESM.xlsx-KEGG-geneset-Unnamed_255
Caption: contained the information of 186 KEGG pathways and the corresponding gene sets (Supplementary Table **S1**)  Supplementary Table S1
Genes (5): OR52N4 IFNL3 FADD P2RY8 GNG12

Column: 41598_2023_33059_MOESM4_ESM.xlsx-KEGG-geneset-Unnamed_257
Caption: contained the information of 186 KEGG pathways and the corresponding gene sets (Supplementary Table **S1**)  Supplementary Table S1
Genes (5): IL1B OR52E8 RAD51 TNFRSF21 CHRNB2

Column: 41598_2023_33059_MOESM4_ESM.xlsx-KEGG-geneset-Unnamed_258
Caption: contained the information of 186 KEGG pathways and the corresponding gene sets (Supplementary Table **S1**)  Supplementary Table S1
Genes (5): ELOC MRAS FAS OR9G1 CHRNB3

Column: 41598_2023_33059_MOESM4_ESM.xlsx-KEGG-geneset-Unnamed_259
Caption: contained the information of 186 KEGG pathways and the corresponding gene sets (Supplementary Table **S1**)  Supplementary Table S1
Genes (5): CHRNB4 OR13J1 NTF3 IFNL2 PRKCG

Column: 41598_2023_33059_MOESM4_ESM.xlsx-KEGG-geneset-Unnamed_260
Caption: contained the information of 186 KEGG pathways and the corresponding gene sets (Supplementary Table **S1**)  Supplementary Table S1
Genes (5): IL1R1 FASLG P2RX2 ELOB OR8J3

Column: 41598_2023_33059_MOESM4_ESM.xlsx-KEGG-geneset-Unnamed_261
Caption: contained the information of 186 KEGG pathways and the corresponding gene sets (Supplementary Table **S1**)  Supplementary Table S1
Genes (5): OR5B12 S1PR4 TP53 CXCL8 IFNW1

Column: 41598_2023_33059_MOESM4_ESM.xlsx-KEGG-geneset-Unnamed_262
Caption: contained the information of 186 KEGG pathways and the corresponding gene sets (Supplementary Table **S1**)  Supplementary Table S1
Genes (5): PPBP OR56A3 FAS RAC2 P2RY13

Column: 41598_2023_33059_MOESM4_ESM.xlsx-KEGG-geneset-Unnamed_263
Caption: contained the information of 186 KEGG pathways and the corresponding gene sets (Supplementary Table **S1**)  Supplementary Table S1
Genes (5): NR4A1 TSLP DVL3 OR56A5 SCTR

Column: 41598_2023_33059_MOESM4_ESM.xlsx-KEGG-geneset-Unnamed_264
Caption: contained the information of 186 KEGG pathways and the corresponding gene sets (Supplementary Table **S1**)  Supplementary Table S1
Genes (5): IL4 ERBB2 OR51B2 PLA2G2C P2RX6

Column: 41598_2023_33059_MOESM4_ESM.xlsx-KEGG-geneset-Unnamed_265
Caption: contained the information of 186 KEGG pathways and the corresponding gene sets (Supplementary Table **S1**)  Supplementary Table S1
Genes (5): FASLG IL4R DVL2 OR5AK2 P2RY14

Column: 41598_2023_33059_MOESM4_ESM.xlsx-KEGG-geneset-Unnamed_266
Caption: contained the information of 186 KEGG pathways and the corresponding gene sets (Supplementary Table **S1**)  Supplementary Table S1
Genes (5): NTRK2 IL5 OR52L1 BID NPFFR1

Column: 41598_2023_33059_MOESM4_ESM.xlsx-KEGG-geneset-Unnamed_267
Caption: contained the information of 186 KEGG pathways and the corresponding gene sets (Supplementary Table **S1**)  Supplementary Table S1
Genes (5): IL5RA OR2AG2 GRPR TGFA NTRK1
